Gene lists read by software from the paper's tables and supplementary files (Rummagene). Names were converted to human gene symbols, whatever the organism studied; row order is not kept.

Genes (8): IBSP, IL6, IL10, SPP1, GAPDH, TNF, VEGFA, BGLAP
Column: 10-1055-s-0045-1804889.nxml-Table_1-Target_genes

Paper: PMC12890391
